Paper: PMC9468067
Gene lists read by software from the paper's tables and supplementary files (Rummagene). Names were converted to human gene symbols, whatever the organism studied; row order is not kept.

Column: 401_2022_2473_MOESM4_ESM.xlsx-Sheet1-Hugo_Symbol; 401_2022_2473_MOESM4_ESM.xlsx-Sheet1-Gene; 401_2022_2473_MOESM4_ESM.xlsx-Sheet1-SYMBOL
Caption: Online Resource 4: overview of the WGS data after filtering (XLSX 272 kb)
Genes (112): ABCA7, ABCB11, ABL1, ALK, ALPK2, APC, ARID3A, ATM, ATR, AURKA, AXIN2, BARD1, BCL10, BCLAF1, BRCA2, BRIP1, BUB1B, CASP8, CCND3, CD200, CDKN1A, CRTC1, CRTC3, CTSS, DIS3, DOCK8, DUSP6, EME1, ERCC2, ERCC5, ETV1, ETV4, EXO1, FANCI, FANCM, FAT1, FBXW7, FGFR4, FLT3, FLT4, FOXA1, GATA2, GEN1, GLI1, GLI2, HELQ, HLA-A, HLA-B, HLA-C, HNF1A, ID4, IL7R, IRAK1, KDM4C, KDR, KLF2, KMT2B, KMT2C, LIG4, MAP3K1, MBD4, MCM8, MEN1, MKI67, MSH6, MSR1, MTAP, MUS81, NBN, NEIL3, NOTCH2, NOTCH3, NR3C1, NR4A3, NRG1, NT5C2, PAXIP1, PCLO, PIK3C2B, PMS2, POLE, PRAMEF2, PRUNE2, PTCH1, RECQL4, RIF1, RNF43, ROS1, RREB1, RSPO2, SETBP1, SETD2, SLX4, SMARCA2, SMO, SP140, TDG, TET1, TET2, TGIF1, TLR2, TMPRSS2, TP53, TRAF3, TSHR, TYK2, ULK4, WRN, WWTR1, XPC, XRCC1, ZFHX3
